Source: Rummagene, which extracts columns of genes from supplementary tables. Genes are given as human symbols even where the study used another organism, and not in the table's order.

Genes (20): AIM2, GAPDH, GSDMD, IL18, MEFV, MT-ATP6, MT-CO1, MT-CO2, MT-CO3, MT-CYB, MT-ND1, MT-ND2, MT-ND3, MT-ND4, MT-ND4L, MT-ND5, MT-ND6, NLRC4, NLRP1, NLRP3
Column: DataSheet1.docx-0-Primer_name

Paper: PMC11906677
